Paper: PMC9295906
Gene lists read by software from the paper's tables and supplementary files (Rummagene). Names were converted to human gene symbols, whatever the organism studied; row order is not kept.

Column: v1.xml-Table_2-Gene_s
Genes (10): BDNF, CCK, CNR1, COMT, DRD4, FAAH, HNMT, OPRK1, OPRM1, SLC4A7
